Paper: PMC13719471
Source: Rummagene, which extracts columns of genes from supplementary tables. Genes are given as human symbols even where the study used another organism, and not in the table's order.

Column: Table1.xlsx-table_2-Supplementary_table_2_The_full_list_of_DEGs_between_radiosensitive_and_radioresistant_cancer_cell
Genes (682): AADAC, ABCB10, ABCC1, ABCC2, ABCC9, ABCD2, ABCG2, ABLIM1, ACSS3, ADAMTS1, ADAMTS3, ADAMTS9, ADCY7, ADGRD1, ADGRG1, ADGRG2, ADGRL1, AFF1, AGR2, AHNAK2, AKR1B10, AKR1C1, AKR1C3, ALCAM, ALDH1A1, ALDH3A1, AMIGO2, ANK3, ANKIB1, ANTXR2, ANXA3, APOLD1, AR, ARFGEF1, ARID1B, ARL4C, ARL6IP6, ARRDC4, AS3MT, ASB13, ASB9, ASNS, ATAD1, ATP1A3, ATP9A, AVPI1, BCKDHA, BEGAIN, BET1, BEX1, BICC1, BIRC3, BKGD, BMP5, BNIP3L, C12orf57, C1QTNF1, C1S, C1orf198, CA12, CABCOCO1, CAMK4, CAMKK1, CAPRIN2, CARMIL1, CASP7, CAT, CCDC191, CCDC28A, CCDC50, CCDC91, CCNA1, CCNC, CD109, CD164, CD200, CD226, CD24, CD274, CD82, CDCP1, CDH10, CDH11, CDH13, CDH2, CDH7, CDKN1B, CDKN2A, CDO1, CES2, CFAP206, CFAP251, CFAP418, CFAP70, CFH, CHAC1, CHL1, CHST15, CKAP4, CLEC10A, CLIP2, CNN2, COL19A1, COL4A2, COL4A6, COL5A2, COMMD2, COP1, CPA4, CPE, CPM, CPNE4, CPS1, CREG1, CRIP2, CRISP3, CRLF2, CSGALNACT1, CSRP1, CST6, CTDSP2, CTSC, CXXC5, CYB5R2, CYFIP2, CYP24A1, CYP2J2, CYP4F11, DCAF10, DCLK1, DDX25, DDX3Y, DEDD2, DGAT2, DGLUCY, DHX33, DIAPH2, DISP1, DMC1, DMWD, DNAAF11, DNAJB12, DNAJC12, DNAJC15, DNAJC18, DNAJC19, DNER, DNTTIP1, DPP10, DPY19L3, DPY19L4, DPYSL2, DRC9, DTNBP1, DUSP10, EDA2R, EDN1, EFEMP1, EGF, EGLN2, EIF3K, ELF5, ELK3, ELMO1, ELMOD1, EML5, EMP1, EMP2, ENOX1, ENY2, EPAS1, EPB41L3, EPB41L4A, EPDR1, EPHA4, EPHX1, ERCC1, ERF, ERGIC2, ERRFI1, ETNK2, EXOC4, EYA1, F2R, F2RL1, F2RL2, FAM107B, FAM184A, FAM50B, FAM81A, FANCF, FBXO30, FBXO32, FBXO8, FERRY3, FGD6, FGF13, FGF5, FGFR1OP2, FHAD1, FHL2, FIG4, FLNC, FLRT2, FOXA1, FOXP2, FRK, FRMD4B, FRY, FRYL, FST, FYN, FYTTD1, FZD6, G6PD, GABARAPL2, GABRG2, GAD1, GARRE1, GASK1B, GCA, GDA, GDPD1, GFPT2, GFUS, GJA1, GLA, GLRX, GNPDA2, GPA33, GPC1, GPM6A, GPR176, GPR65, GPX3, GRAMD1C, GRB10, GRPR, GSN, GSTM1, GSTM3, H2AC11, H3C8, HACL1, HBP1, HCLS1, HECW1, HECW2, HERC5, HERPUD2, HGSNAT, HHIPL2, HIBADH, HIVEP2, HLTF, HOOK1, HOXB2, HOXB7, HOXC10, HPGDS, HSD17B14, HSPB8, HTRA1, IFIH1, IFT57, IFTAP, IGF2BP2, IL6, IL6R, IL7, IMPA1, INA, IQGAP2, IRS2, ISYNA1, ITGA3, ITGA6, ITGB8, ITGBL1, JAKMIP2, KANK1, KAT2B, KATNA1, KCNE4, KCNMB4, KCTD1, KIAA1217, KIAA1671, KLF4, KLHDC3, KLHL24, KLHL4, KLHL5, KRT76, KYNU, LACTB2, LAMA1, LAP3, LBH, LGALS3BP, LGR4, LHX4, LIMA1, LIMCH1, LOX, LPAR3, LRRK2, LTBP2, LTBR, LYAR, LYPLAL1, MAD2L2, MAEA, MAGEA12, MAGEA4, MAGEB2, MAGEC3, MAGI1, MALL, MAN1A1, MANBA, MAP1A, MAP2, MAP7, MARCKS, MBNL3, MC3R, MCAM, MCCC1, MCOLN3, ME1, MECOM, MERTK, MESD, MFAP2, MGST1, MID1, MID1IP1, MLF1, MLLT11, MLPH, MMP1, MMP14, MOV10, MPP3, MPZ, MR1, MRPL51, MTA3, MTRES1, MYO5B, N4BP2, NAAA, NCAM1, NCAM2, NCOA2, NECAP2, NECTIN2, NECTIN3, NELL2, NID1, NID2, NKIRAS1, NLGN4Y, NMI, NMNAT1, NOSTRIN, NOTCH1, NOTCH3, NPAS2, NPFFR2, NPR3, NR0B1, NRCAM, NRG4, NRN1, NT5E, NUDCD1, NUDT7, NUFIP2, OCIAD1, ODF2L, OR1E1, OTUD6B, P3H2, P4HTM, PAG1, PAK3, PALLD, PAM, PAPPA2, PBX1, PBX3, PCBP3, PCDHB6, PCGF5, PCLO, PDE1A, PDE1C, PDE3A, PDE4D, PDE7B, PDE8B, PDGFD, PDK2, PDP1, PEX7, PGBD1, PGPEP1, PHACTR2, PHC2, PID1, PIK3CA, PISD, PITPNC1, PKIB, PLA2G4A, PLAC8, PLAG1, PLBD1, PLCB1, PLEK2, PLSCR1, PLSCR4, PLXNA2, PML, PNMA8A, PNPT1, POF1B, POP4, PPIF, PPIL4, PPP1R13B, PPP1R15B, PPP1R3B, PPP1R3C, PPP1R9A, PRKCI, PRPF38A, PRR5L, PRRX1, PRSS12, PTGFRN, PTK2, PTPN13, PTPRD, PTPRF, PTPRM, PTTG1IP, PXN, RAB20, RAB28, RAB34, RAB3C, RAB3IP, RAP2C, RAPH1, RARB, RB1CC1, RBM47, RERG, RGS2, RGS20, RHCG, RHOH, RHOJ, RHOU, RHPN2, RIMS2, RNF111, RNF182, RNF38, RORA, RPS4Y1, RPS6KL1, RRAGD, RUBCN, RWDD2A, S100A3, S100A4, SATB1, SCRN1, SEC14L4, SEL1L3, SELENBP1, SELENOT, SEMA3C, SEMA5A, SERAC1, SERINC1, SERPINB11, SERPINB2, SERPINB8, SERPINE1, SERPINE2, SERPINI1, SERTAD3, SESTD1, SETBP1, SGCE, SGK3, SH2D2A, SH3BGRL2, SHC4, SHISAL1, SHTN1, SIK1, SIPA1L2, SIPA1L3, SLC12A6, SLC12A8, SLC13A2, SLC16A14, SLC16A2, SLC16A6, SLC16A7, SLC17A5, SLC19A3, SLC25A18, SLC35D2, SLC35F1, SLC37A1, SLC44A2, SLC49A4, SLC7A11, SLCO3A1, SLCO4A1, SLFN11, SMAGP, SMARCA4, SMPDL3A, SMURF2, SMYD3, SNAP25, SNCA, SNX14, SNX16, SOCS4, SOHLH2, SOX4, SOX6, SPOCK1, SPTLC3, SRGN, SRPX2, ST3GAL1, ST3GAL6, ST6GALNAC6, STAG3, STARD10, STARD13, STAT2, STAT4, STAT6, STAU2, STC1, STEAP1, STRBP, STUM, STX7, STXBP6, SVEP1, SYCP2, SYNPO, TARBP1, TBC1D14, TBC1D23, TBC1D7, TBXT, TCEA1, TCHP, TCN2, TDRD12, TESK2, TEX15, TEX9, TFAP2C, TGFBR3, THBS1, THSD7A, TIPARP, TLE1, TLE4, TMCC3, TMEM107, TMEM117, TMEM128, TMEM135, TMEM164, TMEM47, TMEM50B, TMTC4, TNFAIP2, TNFAIP3, TNFRSF10A, TNFRSF10C, TNIK, TNS3, TOB1, TP53, TPCN1, TPTE, TRAF1, TRAF3IP2, TRIM16, TRIM2, TRIM36, TRNAU1AP, TRPC1, TRPC6, TRPS1, TSKU, TSPAN13, TSPAN7, TSPYL5, TST, TUBA4A, TXNIP, UAP1, UBE2T, UHRF2, USP44, UTY, VAMP8, VASP, VCAN, VPS50, WDR54, WDR75, WDSUB1, WNT5A, XRN1, YAF2, YEATS2, YIPF1, ZBBX, ZCCHC17, ZCRB1, ZDHHC2, ZDHHC9, ZER1, ZFAND1, ZFAND3, ZFP30, ZFP37, ZFPM2, ZNF114, ZNF138, ZNF22, ZNF222, ZNF224, ZNF230, ZNF253, ZNF275, ZNF284, ZNF292, ZNF30, ZNF300, ZNF320, ZNF331, ZNF350, ZNF354C, ZNF418, ZNF43, ZNF439, ZNF45, ZNF528, ZNF532, ZNF555, ZNF557, ZNF567, ZNF568, ZNF570, ZNF571, ZNF577, ZNF626, ZNF649, ZNF670, ZNF680, ZNF875, ZNF93, ZSWIM6

Column: Table1.xlsx-table_4-Supplementary_table_4_Differentially_expressed_RTRRGs_between_cancer_and_paracancerous_samples
Genes (493): AADAC, ABCC1, ABCC2, ABCG2, ACSS3, ADAMTS1, ADAMTS9, AFF1, AKR1B10, AKR1C1, AKR1C3, ALCAM, ALDH1A1, AMIGO2, ANK3, ANKIB1, ANTXR2, ANXA3, APOLD1, AR, ARFGEF1, ARID1B, ARL4C, ARL6IP6, ARRDC4, ASB13, ASB9, ASNS, ATAD1, ATP1A3, ATP9A, AVPI1, BCKDHA, BEGAIN, BET1, BEX1, BICC1, BIRC3, BKGD, BMP5, C12orf57, C1QTNF1, C1S, C1orf198, CA12, CAMK4, CAMKK1, CAPRIN2, CASP7, CAT, CCDC28A, CCDC50, CCNC, CD109, CD164, CD24, CD82, CDCP1, CDH11, CDH13, CDH2, CDKN1B, CDKN2A, CDO1, CES2, CFAP251, CFAP418, CFH, CHAC1, CHL1, CHST15, CKAP4, CLEC10A, CLIP2, CNN2, COL4A2, COL5A2, COMMD2, CPE, CPM, CREG1, CSGALNACT1, CSRP1, CST6, CTDSP2, CXXC5, CYB5R2, CYP24A1, CYP2J2, CYP4F11, DCAF10, DCLK1, DEDD2, DGAT2, DHX33, DIAPH2, DMWD, DNAAF11, DNAJB12, DNAJC12, DNAJC15, DNAJC18, DNAJC19, DNER, DNTTIP1, DPP10, DPY19L3, DPY19L4, DPYSL2, DRC9, DTNBP1, DUSP10, EDA2R, EFEMP1, EGF, EGLN2, ELF5, ELK3, ELMO1, EMP1, EMP2, ENOX1, ENY2, EPAS1, EPB41L3, EPB41L4A, EPDR1, EPHA4, EPHX1, ERCC1, ERF, ERGIC2, EXOC4, EYA1, F2R, F2RL1, F2RL2, FAM107B, FAM50B, FAM81A, FANCF, FBXO32, FBXO8, FERRY3, FGD6, FHL2, FLNC, FLRT2, FOXA1, FOXP2, FRK, FRMD4B, FRYL, FST, FYN, FYTTD1, FZD6, G6PD, GAD1, GCA, GDA, GFUS, GLA, GNPDA2, GPA33, GPC1, GPM6A, GPR176, GPR65, GPX3, GRAMD1C, GRB10, GRPR, GSN, GSTM1, GSTM3, HACL1, HBP1, HCLS1, HECW2, HERC5, HERPUD2, HIBADH, HLTF, HOXB7, HPGDS, HSD17B14, HSPB8, HTRA1, IGF2BP2, IL6, IL6R, IL7, IMPA1, INA, IQGAP2, IRS2, ISYNA1, ITGA3, ITGA6, ITGB8, ITGBL1, KANK1, KAT2B, KATNA1, KCTD1, KIAA1217, KIAA1671, KLF4, KLHDC3, KYNU, LACTB2, LAMA1, LAP3, LBH, LGR4, LHX4, LIMA1, LOX, LPAR3, LRRK2, LTBP2, LTBR, LYAR, LYPLAL1, MAD2L2, MAGEA12, MAGEA4, MAGI1, MALL, MAN1A1, MANBA, MAP1A, MAP2, MAP7, MARCKS, MBNL3, ME1, MERTK, MFAP2, MGST1, MID1IP1, MLLT11, MMP1, MMP14, MOV10, MPP3, MPZ, MRPL51, MYO5B, NAAA, NCAM1, NCAM2, NCOA2, NELL2, NID2, NMI, NMNAT1, NOSTRIN, NOTCH1, NOTCH3, NPAS2, NPR3, NUDCD1, NUDT7, NUFIP2, ODF2L, OTUD6B, P4HTM, PAG1, PALLD, PAM, PBX1, PCBP3, PCGF5, PCLO, PDE1A, PDE3A, PDE4D, PDE7B, PDE8B, PDGFD, PDK2, PDP1, PEX7, PGPEP1, PHC2, PID1, PISD, PITPNC1, PKIB, PLA2G4A, PLAC8, PLBD1, PLCB1, PLEK2, PLSCR4, PLXNA2, PML, PNPT1, POF1B, POP4, PPIF, PPIL4, PPP1R13B, PPP1R3B, PPP1R3C, PRKCI, PRPF38A, PRR5L, PRRX1, PRSS12, PTK2, PTPN13, PTPRF, PTPRM, PTTG1IP, PXN, RAB20, RAB28, RAB34, RAB3IP, RAP2C, RAPH1, RARB, RB1CC1, RBM47, RERG, RGS2, RHCG, RHOH, RHOJ, RHOU, RNF182, RORA, RPS6KL1, RRAGD, RWDD2A, S100A3, SATB1, SCRN1, SEC14L4, SEL1L3, SELENBP1, SEMA3C, SEMA5A, SERAC1, SERINC1, SERPINB2, SERPINE1, SERPINE2, SERTAD3, SESTD1, SETBP1, SGCE, SGK3, SH2D2A, SH3BGRL2, SIPA1L2, SIPA1L3, SLC12A6, SLC12A8, SLC13A2, SLC16A14, SLC16A2, SLC16A6, SLC16A7, SLC17A5, SLC19A3, SLC35D2, SLC37A1, SLC44A2, SLC7A11, SLCO3A1, SLCO4A1, SLFN11, SMAGP, SMARCA4, SMPDL3A, SMURF2, SMYD3, SNAP25, SNCA, SNX14, SNX16, SOCS4, SOX4, SOX6, SPTLC3, SRGN, SRPX2, ST3GAL1, ST3GAL6, ST6GALNAC6, STAG3, STARD13, STAT2, STAT4, STAT6, STAU2, STC1, STEAP1, STRBP, STXBP6, SVEP1, SYCP2, SYNPO, TARBP1, TBC1D7, TCEA1, TCHP, TCN2, TESK2, TFAP2C, TGFBR3, THSD7A, TLE4, TMCC3, TMEM107, TMEM117, TMEM135, TMEM164, TMEM47, TMTC4, TNFRSF10A, TNFRSF10C, TNIK, TOB1, TP53, TPCN1, TRAF1, TRAF3IP2, TRIM16, TRIM2, TRIM36, TRNAU1AP, TRPC1, TRPC6, TRPS1, TSPAN7, TSPYL5, TST, TUBA4A, TXNIP, UAP1, UBE2T, UHRF2, VAMP8, VASP, VCAN, WDR54, WDR75, WDSUB1, WNT5A, XRN1, YAF2, YEATS2, YIPF1, ZCCHC17, ZCRB1, ZDHHC2, ZDHHC9, ZER1, ZFAND1, ZFAND3, ZFP30, ZFPM2, ZNF114, ZNF138, ZNF22, ZNF224, ZNF253, ZNF275, ZNF284, ZNF292, ZNF30, ZNF300, ZNF320, ZNF331, ZNF350, ZNF354C, ZNF43, ZNF439, ZNF528, ZNF557, ZNF567, ZNF568, ZNF570, ZNF571, ZNF670, ZNF680, ZNF93, ZSWIM6
